Paper: PMC2991422
Gene lists read by software from the paper's tables and supplementary files (Rummagene). Names were converted to human gene symbols, whatever the organism studied; row order is not kept.

Column: v1.xml-Table_2-PKcandidate
Genes (8): CYP3A4, CYP2C9, CYP2C19, SLCO1B1, ABCB1, UGT1A1, CYP2D6, CYP3A5
